Source: Rummagene, which extracts columns of genes from supplementary tables. Genes are given as human symbols even where the study used another organism, and not in the table's order.

Genes (1458): A4GALT, ABCA2, ABCC1, ABCG1, ABL1, ABLIM3, ABR, ABTB1, ACADVL, ACAP1, ACBD5, ACOT4, ACVR1B, ADAMTSL4, ADARB1, ADCY5, ADCY6, ADD3, ADGRF4, ADGRL1, ADGRV1, ADM, ADM2, ADORA2B, ADPRHL1, ADSS1, AFAP1L1, AGAP1, AGPAT2, AGPAT5, AGRN, AGTR1, AHNAK2, AHR, AIF1L, AJM1, AK2, AK4, AKAP12, AKNAD1, ALAS1, ALDOA, ALDOC, ALKAL2, ALKBH5, ALOX12B, ALPI, ALPK3, ALS2CL, AMIGO2, AMN, ANG, ANGPTL4, ANGPTL6, ANKRD37, ANKRD9, ANKZF1, ANO6, ANO7, ANO9, ANXA9, APAF1, APBB3, APLN, APOLD1, AQP1, ARC, AREG, ARFGEF3, ARG2, ARHGAP22, ARHGAP26, ARHGAP4, ARHGAP45, ARHGAP5, ARHGEF16, ARHGEF18, ARHGEF37, ARHGEF4, ARHGEF7, ARID3A, ARID3B, ARID5A, ARID5B, ARK2C, ARL10, ARL4C, ARL6, ARLN, ARRDC3, ARSJ, ARTN, ASB2, ASL, ASNS, ASPHD2, ATF3, ATF4, ATG9A, ATG9B, ATP1B1, ATP2C1, ATP2C2, ATP6V0A1, ATP6V0A4, ATP6V1D, ATP7A, ATP8B3, ATRN, ATXN1, AUTS2, AVPR2, AZI2, B3GNT4, B3GNT5, B4GALNT3, B4GALNT4, BACH1, BAIAP2L1, BAIAP3, BANK1, BARX1, BBC3, BBX, BCAN, BCAR3, BCKDK, BCL2L2, BCL2L2-PABPN1, BCL3, BCORL1, BDNF, BHLHE40, BHLHE41, BICDL1, BIK, BIRC3, BMAL1, BMERB1, BMP2, BMP6, BMPER, BNIP3, BNIP3L, BOC, BOK, BOLA1, BPNT2, BRK1, BSPRY, BTAF1, BTC, BTG1, C11orf86, C11orf96, C14orf132, C18orf32, C1GALT1, C1QL1, C1R, C1RL, C1orf116, C2CD4A, C2orf15, C2orf72, C3orf70, C3orf80, C5orf15, C6orf141, C8orf58, CA12, CA5B, CA9, CABIN1, CABP7, CACHD1, CACNA1B, CACNA1G, CACNA1H, CACNA1I, CACNB3, CACNB4, CADM4, CALB1, CALCB, CALCOCO1, CALHM6, CAMK1D, CAMK4, CAMKV, CAMSAP3, CAPN12, CAPN15, CARHSP1, CARS1, CASKIN1, CAST, CAV1, CBARP, CCDC107, CCDC110, CCDC184, CCDC24, CCDC71L, CCL28, CCL7, CCN4, CCNA1, CCNE1, CCNG2, CCNJL, CCNP, CCSAP, CD46, CD53, CDA, CDC34, CDC42BPG, CDCP1, CDH1, CDK18, CDKL5, CDKN1A, CDKN1C, CDKN2D, CDS1, CEBPB, CEBPG, CELF2, CEP170, CEP250, CERKL, CERS1, CES4A, CFAP20DC, CFAP251, CFAP410, CFAP44, CFAP45, CFAP96, CFD, CFDP1, CGA, CHAC1, CHD5, CHL1, CHRM4, CHRNA4, CHRNB1, CIART, CITED2, CKB, CLDN1, CLDN3, CLDN4, CLDN7, CLDND1, CLEC2B, CLIP3, CLK1, CLK3, CLMB, CLMN, CLSTN1, CLSTN3, CLTCL1, CMIP, CNIH2, CNNM4, CNOT8, CNTNAP1, COL16A1, COL1A2, COL27A1, COL7A1, COX6B2, COXFA4L2, COXFA4L3, CP, CPA4, CPM, CPOX, CRABP2, CRB3, CREG2, CRLF3, CRYBG1, CRYBG2, CRYBG3, CSGALNACT1, CSNK1E, CSNK1G2, CSPG5, CSRNP1, CTDP1, CTDSP1, CTDSPL2, CTSV, CXADR, CXCL1, CXCL16, CXCL3, CXCL8, CXCR4, CYGB, CYP1A1, CYTH1, DACT3, DAND5, DAPK1, DBNDD1, DCBLD2, DCHS1, DCLK1, DCN, DDHD2, DDIT3, DDIT4, DDIT4L, DDN, DDR2, DDT, DDTL, DDX41, DEGS2, DENND1C, DENND2D, DHRS13, DHX32, DHX40, DIPK2A, DISC1, DKK1, DLGAP4, DLX4, DMBT1, DMD, DMTN, DNAH11, DNAJB2, DNAJC25, DNAJC5, DNAL4, DNER, DNPEP, DOCK2, DOCK6, DOCK7, DOK3, DOK5, DOT1L, DPCD, DPP4, DPYSL2, DPYSL3, DRC2, DSP, DUOX2, DUOXA2, DUSP1, DUSP10, DUSP4, DUSP5, DUSP6, DUSP9, DYNC1H1, DYNC2I1, EBI3, EDEM1, EDN1, EDN2, EEF1A2, EEF1AKMT3, EFEMP2, EFHD2, EFNA1, EFNA3, EFNB2, EGFR, EGLN1, EGLN3, EGR1, EHD2, EIF4EBP1, ELANE, ELL2, ELOVL2, ENDOG, ENO1, ENO2, ENOX1, ENTPD2, EOLA1, EPCAM, EPHA2, EPHA3, EPHA4, EPHB3, EPN2, EPOP, EPOR, EPPK1, EPS8L1, EPS8L2, ERBB3, ERBB4, EREG, ERMP1, ERO1A, ERRFI1, ESAM, ESPN, ESRP2, ETS1, ETV4, ETV5, EVA1A, EVA1B, EVC2, EXOC3L1, EXT1, F11R, F12, F2R, F2RL1, F3, FA2H, FAAH2, FADS2, FAM110C, FAM117B, FAM131C, FAM13A, FAM162A, FAM168A, FAM174A, FAM177B, FAM222B, FAM234B, FAM43A, FANK1, FAT1, FBL, FBLN2, FBN1, FBXL16, FBXO2, FBXO41, FBXO42, FBXW9, FEM1C, FGD5, FGF11, FGFBP1, FGFBP3, FGFR1, FGFRL1, FIBCD1, FIBIN, FKBP8, FLNB, FLRT3, FMN1, FN1, FNBP1, FNBP1L, FNDC3B, FNDC4, FNIP2, FOLR1, FOSL1, FOSL2, FOXD1, FOXH1, FOXN3, FOXO3, FRYL, FSCN2, FSD1, FSIP2, FST, FSTL4, FTH1, FZD1, FZD4, FZD8, FZD9, GAD1, GADD45B, GAL3ST1, GALE, GALNT16, GALNT18, GALNT3, GAPDH, GARS1, GAS2L2, GATA6, GBE1, GCH1, GCNT4, GCOM1, GDA, GDF15, GDI1, GEMIN7, GFI1, GFPT1, GFY, GGA2, GID8, GJB2, GJB3, GJC2, GLIS3, GLRB, GLRX, GLTP, GNA15, GNG4, GOLGA8A, GPI, GPNMB, GPR137B, GPR146, GPR155, GPR160, GPR173, GPR37L1, GPRC5A, GPRC5C, GPRIN1, GPRIN2, GPT2, GPX3, GRAMD4, GRB10, GRIK2, GRM4, GRPEL1, GRSF1, GTF2IRD2B, GTPBP2, GUK1, GYS1, GZMM, H4C16, HAS2, HAUS6, HBA1, HCN2, HCN3, HDAC3, HDHD5, HECW2, HELZ, HERC3, HERPUD1, HES1, HES4, HES7, HEY1, HIC1, HILPDA, HIVEP2, HK1, HK2, HLA-B, HLA-DQB1, HMGCL, HMGCLL1, HMOX1, HOMER1, HOMER2, HOOK2, HOXA4, HOXB9, HOXC10, HOXD11, HPCA, HPCAL1, HRH1, HS3ST3B1, HSD11B1L, HSF4, HSH2D, HYAL3, IARS2, ICAM1, IDH2, IDS, IER3, IFFO2, IFT70A, IGFBP1, IGFBP3, IGFBP5, IGFL1, IGSF3, IKBIP, IL11, IL12B, IL18R1, IL1A, IL1RAP, IL20RB, IL2RG, IL6, IL7R, IMP3, INAFM2, INCA1, ING2, ING4, INHA, INHBE, INKA1, INPP4B, INSIG1, INSIG2, INSYN2B, INTS13, IPMK, IQANK1, IRAK2, IRF7, IRS2, ISG20, ISM2, ITGA2, ITGA2B, ITGA4, ITGA5, ITGB2, ITGB4, ITPR3, IZUMO4, JAG1, JAG2, JARID2, JMJD6, JRKL, JUN, JUNB, JUND, KBTBD11, KCNIP2, KCNJ11, KCNJ2, KCNJ6, KCNK1, KCNMB4, KCNN1, KCNQ1, KCNT1, KCTD11, KCTD16, KDM2A, KDM2B, KDM3A, KDM4B, KDM4C, KDM5B, KDM6B, KDM7A, KDSR, KIAA0753, KIAA1191, KIAA1614, KIAA1958, KIAA2013, KIF13B, KIFC2, KISS1R, KLC3, KLF10, KLF2, KLF5, KLHL35, KMT2E, KRABD3, KREMEN2, KRT16, L3MBTL3, LACC1, LAMA5, LAMB3, LANCL3, LCN12, LDHA, LDLR, LEPR, LGALS1, LGALS8, LGR5, LHX6, LIF, LINGO2, LIPG, LIPH, LMBRD2, LMLN, LMNTD2, LMO7, LNPK, LONP1, LOX, LOXL2, LPAR1, LPAR5, LPCAT1, LPCAT4, LPIN3, LRAT, LRATD1, LRATD2, LRMDA, LRP1, LRP12, LRRC32, LRRC42, LRRC69, LRRC71, LRRC75A, LRRFIP1, LSR, LTN1, LUZP2, LYPD1, LYPD3, LZTS2, LZTS3, MAFB, MAFF, MAFK, MAL2, MALL, MAN1A1, MAP1LC3B, MAP2K1, MAP3K1, MAP3K15, MAP3K9, MAP6D1, MAP7D2, MAPK13, MAPK7, MAPT, MARCHF9, MARCKSL1, MARVELD3, MASP1, MAST1, MAST4, MATCAP1, MATK, MB, MBP, MCF2L2, MCRIP2, MEAK7, MEF2A, MEGF6, MEI1, MEIS2, MET, METRNL, METTL26, MEX3A, MEX3D, MFSD2A, MGAT5, MICALL2, MIDN, MIEF2, MIF, MIMS1, MINDY1, MISP3, MIX23, MKNK2, MLLT3, MME, MMP17, MMP24OS, MMRN2, MN1, MNMIP1, MNT, MNX1, MOAP1, MOB3A, MOXD1, MPI, MPP2, MPZL2, MPZL3, MREG, MRGBP, MRPL17, MSANTD3, MST1R, MT1F, MT1X, MTFP1, MTHFD2, MTMR11, MUC1, MXI1, MYADM, MYB, MYBPC3, MYC, MYCL, MYCT1, MYEOV, MYLIP, MYRF, MYZAP, N4BP3, NAA80, NAALADL2, NAB2, NADSYN1, NAGS, NAMPT, NATD1, NAV1, NBEA, NCKIPSD, NCOR2, NDNF, NDRG1, NEBL, NEDD4L, NEIL1, NEK6, NELL2, NEU4, NEURL1B, NFATC1, NFE2L1, NFIL3, NFKB2, NFKBIZ, NGEF, NGLY1, NHS, NIBAN1, NIBAN2, NID2, NIM1K, NIPA1, NKX2-1, NLGN2, NMB, NME4, NOD2, NOG, NOL3, NOP53, NOS3, NOTCH1, NOTCH3, NOTUM, NPAS1, NPAS2, NPIPA5, NPTN, NR1D1, NREP, NRIP3, NT5E, NTAN1, NTRK2, NUDT14, NUDT18, NUDT22, NUP58, NXPH3, NXPH4, NYAP1, OAZ2, OCEL1, OFD1, ORAI3, OSMR, OTOGL, OTUD1, OTUD7A, OXSM, OXSR1, P2RY11, P4HA1, P4HA2, P4HB, PADI1, PADI3, PAG1, PAICS, PAM, PAPPA2, PAPSS2, PAQR5, PAQR7, PAQR8, PARD6A, PARM1, PARP8, PATJ, PBXIP1, PCDH1, PCDH7, PCED1B, PCK1, PCK2, PCNX2, PCP2, PDCD6, PDE1C, PDE4C, PDGFB, PDGFC, PDGFD, PDK1, PDK3, PDLIM2, PDLIM4, PDXP, PDZD2, PDZD4, PDZD7, PEG10, PELI1, PER1, PERM1, PERP, PEX11A, PFKFB3, PFKFB4, PFKL, PFKP, PGAM1, PGAP6, PGF, PGK1, PGM1, PGPEP1, PHF21A, PHLDA1, PHLDA2, PHLPP1, PIAS2, PID1, PIK3C3, PIK3CD, PIK3IP1, PIM2, PIP5KL1, PIWIL3, PKD1, PKM, PKP1, PKP2, PKP3, PLA2G4D, PLAAT1, PLAGL1, PLAT, PLAUR, PLEK2, PLEKHA5, PLEKHB1, PLEKHG1, PLEKHG4B, PLEKHH1, PLEKHJ1, PLIN2, PLK2, PLOD1, PLOD2, PLXNA3, PLXNB3, PLXND1, PMAIP1, PMEPA1, PNCK, PNMA2, POFUT4, POLR2H, POM121, POM121C, PORCN, POU5F1, PPAN, PPDPFL, PPFIA3, PPFIA4, PPIL3, PPL, PPM1E, PPME1, PPP1R13L, PPP1R14C, PPP1R16A, PPP1R3B, PPP1R3E, PPP1R3G, PPP2R2C, PPP2R5B, PRAG1, PRDM1, PRDX2, PRELID2, PREP, PRICKLE2, PRKAG2, PRKCA, PRKCD, PRKCE, PRKG1, PRKG2, PROSER2, PRR15, PRR36, PRR7, PRRG1, PRSS53, PRSS56, PRSS8, PRTG, PRTN3, PSD3, PSD4, PTGFR, PTGS1, PTGS2, PTK2, PTK6, PTP4A3, PTPN13, PTPN14, PTPRB, PTPRD, PTPRE, PTPRF, PTPRH, PTPRM, PTPRN, PTPRR, PTPRU, PTTG1IP, PTX3, PYCARD, PYGL, QSOX1, RAB11FIP5, RAB17, RAB20, RAB26, RAB3A, RAB3B, RAB3IP, RAB40C, RAB6B, RAB8B, RALGAPA2, RALGDS, RAP1GAP, RAP2B, RARA, RARRES2, RASAL1, RASD2, RASSF2, RASSF7, RB1, RBBP8NL, RBPJ, RCAN3, RCOR1, RCOR2, REEP2, RELT, RETREG2, RGL2, RGS11, RHBDL1, RHEBL1, RHOB, RHOF, RHOU, RHPN2, RIMKLA, RIOK3, RIPK4, RIPOR2, RLF, RNF11, RNF122, RNF125, RNF126, RNF149, RNF187, RNF2, RNF208, RNF212, RNF215, RNF223, RNF227, RNF24, RNF44, RNLS, RNMT, ROBO1, RORA, RRAGA, RRAGD, RREB1, RSBN1, RSKR, RSL24D1, RSPH3, RTBDN, RTKN, RTL8C, RTN4, RTN4R, RUNDC1, RUNX1, RUNX2, RUNX3, RYBP, RYR1, RYR2, S100A10, S100A14, S1PR2, S1PR4, SACK1A, SACK1B, SACK1F, SACK1G, SAMD10, SAMD12, SAMTOR, SAV1, SBF2, SBNO2, SCAMP5, SCAPER, SCARB1, SCD, SCD5, SCEL, SCG2, SDC4, SDHAF1, SDK1, SDR16C5, SEC14L2, SEC14L4, SEC14L5, SEC31B, SEC61G, SEMA3A, SEMA3F, SEMA4B, SEMA4D, SEMA4G, SEMA5B, SEMA6A, SEMA7A, SEPTIN3, SERGEF, SERPINB5, SERPINB7, SERPINE1, SERPINF2, SERPING1, SERTAD2, SERTM2, SESN2, SETD5, SFMBT2, SFT2D1, SFXN3, SGSM2, SH2B2, SH2D3A, SH3BGRL3, SH3BP2, SH3GL2, SH3KBP1, SHANK3, SHB, SHC4, SHROOM2, SIAH2, SINHCAF, SLC15A4, SLC16A1, SLC16A3, SLC16A9, SLC17A5, SLC1A1, SLC1A2, SLC22A23, SLC25A36, SLC25A37, SLC25A4, SLC26A6, SLC27A1, SLC29A4, SLC2A1, SLC2A3, SLC2A5, SLC30A4-AS1, SLC35E1, SLC41A1, SLC45A1, SLC45A3, SLC67A1, SLC6A3, SLC6A6, SLC6A8, SLC75A1, SLC7A2, SLC7A7, SLC9A5, SLCO1A2, SLCO1B1, SLCO1B3, SLCO4A1, SLITRK6, SMAD9, SMAP2, SMARCD3, SMIM24, SMOX, SMS, SMYD2, SNAPC3, SNCAIP, SNCG, SNTA1, SNTB1, SNTG1, SNX10, SNX25, SNX33, SOWAHC, SOWAHD, SOX12, SP8, SP9, SPAG4, SPATA12, SPDYE12, SPINK5, SPINT1, SPINT2, SPOCD1, SPOCK3, SPRY1, SPRY2, SPTB, SRPX, SSBP3, SSBP4, SSH1, ST14, ST3GAL1, STC1, STC2, STMN2, STYK1, SULF1, SULT4A1, SUSD4, SVIL, SYDE1, SYNGR1, SYNGR3, SYT17, SYT7, SYTL2, TANC2, TBC1D20, TBC1D22A, TBC1D3L, TBC1D8B, TBC1D9B, TBKBP1, TC2N, TCAF2, TCEA3, TCF7L1, TCP11L2, TCTA, TENM2, TENT4A, TENT5C, TERT, TES, TET2, TFB1M, TFR2, TFRC, TGIF2, THAP8, THSD4, THSD7A, TICAM1, TIFA, TINCR, TIPARP, TLCD3A, TLE1, TLE6, TLL1, TLNRD1, TLR2, TMEM102, TMEM107, TMEM134, TMEM145, TMEM154, TMEM158, TMEM18, TMEM184A, TMEM184B, TMEM248, TMEM255B, TMEM45A, TMEM45B, TMEM47, TMEM74B, TMEM79, TMEM92, TMPRSS3, TMSB10, TMTC2, TNC, TNFRSF10B, TNFRSF10D, TNFRSF11A, TNFRSF21, TNFSF11, TNFSF15, TNFSF9, TNIK, TNIP1, TNK1, TNNT1, TNS4, TOX, TP63, TPBG, TPBGL, TPI1, TRADD, TRAF3, TRIB1, TRIB2, TRIB3, TRIM46, TRIM62, TRIT1, TRPA1, TRPT1, TRPV4, TSLP, TSPAN1, TSPEAR, TSR1, TSSK6, TTC39A, TTC9, TTYH3, TUBA4A, TUBB2B, TUBB4A, TUBE1, TWIST2, TXNDC17, TXNIP, UAP1, UAP1L1, UBASH3B, UBE2O, UBE2QL1, UCN2, UGCG, UGP2, ULBP1, ULBP2, ULK1, UNC119, UNC5B, UPK1A, UPRT, VASH1, VCAN, VEGFA, VEGFC, VGF, VIP, VKORC1, VLDLR, VPS37D, VWA1, VWA7, WDR26, WDR45B, WDR54, WDR86, WDR90, WFDC3, WFIKKN1, WIPF2, WNT1, WRNIP1, WSB1, XDH, XPNPEP1, XYLT2, YEATS2, YPEL5, ZBTB1, ZBTB25, ZBTB26, ZBTB4, ZC3HAV1L, ZCCHC3, ZDHHC9, ZER1, ZFP62, ZFP69B, ZFP82, ZFYVE28, ZMIZ1, ZMIZ2, ZNF160, ZNF292, ZNF331, ZNF337, ZNF385A, ZNF395, ZNF467, ZNF501, ZNF503, ZNF581, ZNF84, ZNF860, ZNRF1, ZSWIM4, ZSWIM5
Column: 44319_2025_651_MOESM3_ESM.xlsx-Hpx_siRelB_Up-external_gene_name

Genes (966): AARS2, AASS, ABCA8, ABHD17C, ABTB2, ACADL, ACOX1, ACSL1, ACTA2, ACTC1, ADAT1, ADCK1, ADGRG6, ADI1, AGFG2, AGMAT, AGTRAP, AHCYL1, AIMP2, AKAP7, AKIRIN1, AKR1B10, AKR1C1, AKR1C2, AKR1C3, ALDH16A1, ALDH1A3, ALDH3A1, ALDH3B1, ALDH4A1, ALDH5A1, ALDH6A1, ALG1, ALG10B, ALG14, ALG6, ALPK2, ALPL, ALX1, AMDHD1, ANAPC13, ANGEL1, ANGEL2, ANO10, ANPEP, ANXA10, AOC1, AP4B1, APMAP, APOBEC3B, APOL3, APPL1, AR, ARFGEF1, ARHGAP19, ARHGAP23, ARHGAP42, ARL14EP, ARMC1, ARMC9, ARMCX1, ARMCX6, ARPIN, ARSB, ARSG, ASAP3, ASF1A, ASPM, ATF5, ATF7IP, ATF7IP2, ATG2B, ATOH8, ATP10D, ATP5MC1, ATP6V0A2, ATP6V0E1, ATPAF1, ATRIP, ATXN10, AURKA, AVEN, B3GALNT1, B4GALT6, B4GAT1, BACE1, BCAS4, BDKRB1, BECN1, BEND6, BIRC5, BLMH, BLOC1S3, BLOC1S6, BNC2, BORA, BRMS1L, BRPF3, BST2, BTD, C12orf75, C1QTNF1, C1QTNF6, C1orf198, C1orf56, C20orf144, C21orf91, C2CD2, C3, C4orf33, C5, C5orf34, C8orf33, CA2, CABLES1, CACNB2, CAMK2D, CAMKK1, CARD6, CASP3, CASP9, CBR3, CC2D2A, CCDC152, CCDC43, CCDC69, CCDC77, CCDC9B, CCN2, CCNA2, CCNB1, CCNB2, CCND1, CCNQ, CCNYL1, CCP110, CD24, CD302, CD74, CD82, CDADC1, CDAN1, CDC20, CDC25B, CDC25C, CDCA8, CDH6, CDKL1, CDKN2AIP, CDR2, CDV3, CENPE, CENPO, CENPP, CENPW, CEP19, CFL2, CHAC2, CHMP6, CHORDC1, CHPT1, CHRNA5, CHST13, CHST3, CHSY3, CIAO1, CIBAR1, CIP2A, CIZ1, CKAP2, CKAP2L, CKAP4, CKS2, CLCA2, CLDN12, CLIC6, CLIP1, CMBL, CMKLR2, CMPK1, CNDP2, CNEP1R1, CNTNAP3, CNTRL, COA7, COL3A1, COL4A1, COLGALT2, COMMD1, COPS4, COPS7A, COPZ2, CORO2A, COX6C, CPNE3, CPT1A, CPVL, CRB1, CREBL2, CRELD2, CRISPLD2, CROT, CRY1, CRYAB, CSF1, CTU2, CUX2, CWF19L2, CXXC4, CYBRD1, CYP24A1, CYP2U1, CYP4V2, CYSTM1, DAB2, DAGLA, DBF4B, DBT, DCAF4, DCAKD, DCLK2, DCUN1D1, DDAH1, DDX20, DDX60, DECR1, DENND2B, DEPDC1, DEPTOR, DGAT2, DGLUCY, DHRS4, DHRS4L2, DHX29, DHX35, DIAPH3, DIMT1, DIS3L, DISP1, DLAT, DLGAP5, DLX1, DLX2, DLX5, DLX6, DMAC1, DMAC2L, DNAJB6, DNAJC2, DNMT3B, DNPH1, DOK7, DOLK, DPF2, DPY19L3, DRAM1, DSC2, DTD2, DTX3L, DUSP2, E2F5, ECT2, EDEM3, EEF2KMT, EFR3A, EGF, EGFLAM, EHHADH, EIF1B, EIF2AK2, EIF2AK4, EIF2B3, EIF5, EIF5A2, ELAC2, ELN, ELOVL4, ELOVL5, ELOVL6, ELP4, EMC6, EME1, ENC1, ENG, ENGASE, ENTPD5, EOGT, EPHA5, EPHX1, ERMARD, ESCO2, ETFDH, ETFRF1, ETNPPL, EVI5, EXOC6B, EXOG, EXT2, FABP7, FAH, FAHD2A, FAM13B, FAM171A1, FAM171B, FANCM, FAP, FARSB, FAT4, FBF1, FBLN5, FBXO17, FBXO32, FBXO4, FBXW10, FBXW10B, FDXR, FERMT1, FH, FHIP2A, FKBP11, FKBP5, FKBP7, FKTN, FLVCR2, FNDC1, FNTB, FOXA1, FOXE1, FOXL2, FOXM1, FOXO4, FOXRED2, FSAF1, FSTL1, FTL, FYTTD1, G2E3, G3BP2, G6PD, GAL, GALM, GALNT1, GALNT10, GALNT7, GALT, GAR1, GAS2L3, GAS7, GATA2, GBP1, GCNT2, GEMIN5, GFUS, GLB1L, GLIPR2, GLMN, GLO1, GLP2R, GLRX2, GLUD1, GLUL, GLYR1, GMFB, GON7, GPATCH1, GPATCH4, GPD1L, GPD2, GPHRB, GPR135, GPX7, GPX8, GSDME, GSKIP, GSTCD, GYG1, GYG2, HABP4, HACD1, HADHA, HASPIN, HDDC2, HDHD2, HEATR5A, HECW1, HERC6, HEXB, HGH1, HHEX, HINT3, HLA-DMA, HLA-DPB1, HLA-DRA, HMBS, HMGCS1, HMGN5, HMMR, HMX3, HOXA11, HOXA7, HPDL, HPGD, HRCT1, HSDL2, HSPA1A, HSPA1B, HSPA8, HSPB8, HSPBAP1, HSPH1, HUNK, HYCC1, ID1, ID2, ID3, ID4, IDE, IDH3A, IFI35, IFI44, IFI44L, IFIT1, IFIT2, IFIT3, IFIT5, IFRD2, IFT38, IFT57, IGFBP7, IGSF10, IL13RA1, IL6R, ILRUN, INTS15, IQCK, IQGAP2, ISOC2, ITGA1, ITGA11, ITGAE, ITPA, ITPKB, ITSN1, IVD, JAK2, KALRN, KANK4, KANSL3, KAT14, KATNAL2, KAZALD1, KBTBD8, KCNG1, KCNIP3, KCTD20, KCTD21, KHSRP, KIAA0586, KIAA0930, KIF11, KIF18A, KIF23, KIF7, KLHL1, KLHL4, KLHL5, KNSTRN, KPNA2, L3HYPDH, LANCL1, LANCL2, LAP3, LARP4, LARS2, LBR, LEPROTL1, LGSN, LIG3, LIMK2, LIPA, LMAN1, LMNB1, LMO4, LNP1, LONRF2, LOXL4, LRP11, LRR1, LRRC15, LRRK1, LRRN2, LSMEM1, LTB4R, LTV1, LXN, LYAR, LYRM2, LYSMD2, LYST, MAGI3, MAK16, MAOA, MAPKAPK3, MAPKAPK5, MAPRE1, MATN2, MBNL3, MCAM, MCCC1, MCCC2, MCOLN2, ME2, MEDAG, METAP1D, METTL21A, METTL8, MFAP2, MFAP5, MFSD1, MGP, MIGA1, MIPOL1, MMGT1, MMP14, MOB4, MOK, MON2, MPDZ, MPV17L2, MRAS, MRC1, MRPL15, MRPL35, MRPL4, MSRA, MSTO1, MSX1, MSX2, MTARC1, MTARC2, MTCL2, MTDH, MTERF2, MTERF3, MTFMT, MTFR1, MTMR10, MTMR6, MTMR9, MTRR, MTX3, MX1, MXRA8, MYLK, MYLK3, MYPN, NAA16, NAAA, NAALAD2, NADK2, NAGLU, NANOS1, NAPEPLD, NAPRT, NBN, NDC80, NDRG3, NDUFA8, NDUFAF1, NDUFAF2, NDUFAF4, NDUFB6, NEIL3, NEK10, NEK9, NEU3, NEXN, NFATC2, NFIB, NIPAL2, NME2, NNMT, NOC4L, NOL6, NPNT, NPTX1, NPTXR, NQO1, NQO2, NR2F2, NR4A3, NRAS, NRIP1, NRP2, NSMCE4A, NUCKS1, NUDCD2, NUDT16, NUDT5, NUP35, NUSAP1, NXT2, OAF, OASL, OAT, OGG1, OLFM1, ORC5, OSBPL5, OSGEPL1, OSTM1, OTUD6B, OXNAD1, P3H1, P4HA3, PABIR1, PACSIN2, PALMD, PALS1, PANX2, PAPLN, PARP14, PARPBP, PAX6, PBLD, PBX3, PCBD2, PCDHAC2, PCDHGC3, PDE3B, PDE8B, PDGFA, PDGFRB, PDK4, PDX1, PGM3, PHACTR2, PHB1, PHF20L1, PHLPP2, PHYH, PIF1, PIMREG, PINX1, PIP4K2A, PIR, PITHD1, PITX2, PIWIL4, PJA1, PKDCC, PKIG, PLBD1, PLCL1, PLEKHA6, PLEKHA7, PLK1, PLPP5, PLS3, PLSCR4, PLXNA4, PMP22, PNPO, POC1A, POC1B, PODNL1, POFUT3, POLQ, POLR1H, POLR2L, PON2, POU3F2, PPIB, PPIF, PPIL1, PPIP5K2, PPM1K, PPM1L, PPP1R3D, PPP3CA, PRDM5, PRKACB, PRMT3, PRMT7, PROCR, PRORP, PTAR1, PTCHD4, PTER, PTGFRN, PTP4A2, PTPMT1, PTPRJ, PTTG1, PUDP, PYCR3, PZP, QRICH2, QRSL1, QTRT2, R3HDM1, RAB11FIP2, RAB21, RAB22A, RAB3C, RAB3IL1, RABEPK, RABGAP1L, RACGAP1, RAD18, RAD52, RAET1G, RAI14, RAP1B, RAPGEF1, RARRES1, RBM45, RC3H2, RCN2, RDH10, RDX, REEP3, RELB, RER1, RFK, RGCC, RIDA, RIMS1, RINT1, RLIG1, RMDN2, RNF135, RNF141, RNF182, RNFT2, RO60, ROR1, RPL39L, RPP40, RPRD1A, RPS6KA5, RRP1B, RRP9, RRS1, RUMY2, RXYLT1, S1PR5, SACM1L, SAMD11, SAMD9L, SAR1B, SAXO6, SC5D, SCAMP3, SCCPDH, SCFD2, SCRN1, SDF2L1, SEC22C, SELENBP1, SERINC5, SERTM1, SESN3, SESTD1, SETD7, SETD9, SETDB2, SEZ6, SFXN2, SFXN5, SGK3, SGPP1, SGSH, SH3BGRL, SH3GLB1, SHISAL1, SHROOM1, SIL1, SKA1, SKA3, SLC10A7, SLC11A2, SLC12A3, SLC16A14, SLC18B1, SLC22A3, SLC22A5, SLC25A20, SLC25A35, SLC26A2, SLC29A3, SLC2A6, SLC30A1, SLC30A4, SLC30A5, SLC35A5, SLC35B3, SLC35D1, SLC36A1, SLC38A6, SLC40A1, SLC43A2, SLC48A1, SLC49A4, SLC5A7, SLC9B2, SLCO2A1, SMARCE1, SMPD1, SMPDL3A, SNTB2, SP110, SPA17, SPAG5, SPARCL1, SPATS2L, SPC25, SPHK1, SPR, SPRTN, SPTSSA, SQSTM1, SRM, SRPRB, SRRM4, STAG3, STARD3NL, STARD8, STEAP4, STIM1, STK26, STK33, STK38L, STOML1, STON1, STOX2, STRN, STXBP4, STXBP5L, STYX, SULF2, SUSD5, SUV39H2, SV2C, SYPL2, TAB3, TAF13, TAFA2, TAGLN, TANGO6, TAP2, TBC1D2, TBX1, TBX3, TBXA2R, TCAIM, TCEAL9, TCEANC2, TCTN1, TCTN3, TFDP2, TFPI2, TGFB1I1, THEM4, TIMCC, TIMM8A, TLCD5, TLR3, TM4SF1, TMC7, TMCC2, TMED3, TMED5, TMEM126A, TMEM131L, TMEM147, TMEM192, TMEM217, TMEM37, TMEM53, TMEM64, TMEM9B, TNFRSF19, TNRC6C, TOR3A, TP53INP1, TP53INP2, TPM1, TPX2, TRABD2A, TRAPPC6B, TRIM14, TRIM2, TRIM22, TRMT13, TROAP, TRPC4AP, TRPM6, TSEN2, TSLIG3A, TSN, TTC27, TTC39C, TTC8, TTK, TXNDC12, TYSND1, UACA, UBA7, UBE2W, UBIAD1, UBLCP1, UBXN2B, UBXN4, UFL1, ULK4, UROD, USP14, USP2, USP38, USP46, UTP15, VIT, VPS35L, VSIG10, VSIR, WDR4, WDR46, WDR5B, WDR62, WIPF1, WIPI1, WNT4, WNT5B, XPNPEP3, XPO4, YAE1, YES1, YWHAE, ZBED1, ZBED11, ZDHHC7, ZEB1, ZFAND4, ZFP1, ZHX1, ZMAT3, ZMYND11, ZNF28, ZNF30, ZNF319, ZNF354B, ZNF423, ZNF440, ZNF556, ZNF618, ZNF641, ZNF658, ZNF684, ZNF704, ZNF714, ZNF771, ZNF814, ZNF92, ZSCAN31, ZWINT
Column: 44319_2025_651_MOESM3_ESM.xlsx-Hpx_siRelB_Down-ensembl_gene_id

Genes (976): AARS2, AASS, ABCA8, ABHD17C, ABTB2, ACADL, ACOX1, ACSL1, ACTA2, ACTC1, ADAT1, ADCK1, ADGRG6, ADI1, AGFG2, AGMAT, AGTRAP, AHCYL1, AIMP2, AKAP7, AKIRIN1, AKR1B10, AKR1C1, AKR1C2, AKR1C3, ALDH16A1, ALDH1A3, ALDH3A1, ALDH3B1, ALDH4A1, ALDH5A1, ALDH6A1, ALG1, ALG10B, ALG14, ALG6, ALPK2, ALPL, ALX1, AMDHD1, ANAPC13, ANGEL1, ANGEL2, ANO10, ANPEP, ANXA10, AOC1, AP4B1, APMAP, APOBEC3B, APOL3, APPL1, AR, ARFGEF1, ARHGAP19, ARHGAP23, ARHGAP42, ARL14EP, ARMC1, ARMC9, ARMCX1, ARMCX6, ARPIN, ARSB, ARSG, ASAP3, ASF1A, ASPM, ATF5, ATF7IP, ATF7IP2, ATG2B, ATOH8, ATP10D, ATP5MC1, ATP6V0A2, ATP6V0E1, ATPAF1, ATRIP, ATXN10, AURKA, AVEN, B3GALNT1, B4GALT6, B4GAT1, BACE1, BCAS4, BDKRB1, BECN1, BEND6, BIRC5, BLMH, BLOC1S3, BLOC1S6, BNC2, BORA, BRMS1L, BRPF3, BST2, BTD, C12orf75, C1QTNF1, C1QTNF6, C1orf198, C1orf56, C20orf144, C21orf91, C2CD2, C3, C4orf33, C5, C5orf34, C8orf33, CA2, CABLES1, CACNB2, CAMK2D, CAMKK1, CARD6, CASP3, CASP9, CBR3, CC2D2A, CCDC152, CCDC43, CCDC69, CCDC77, CCDC9B, CCN2, CCNA2, CCNB1, CCNB2, CCND1, CCNQ, CCNYL1, CCP110, CD24, CD302, CD74, CD82, CDADC1, CDAN1, CDC20, CDC25B, CDC25C, CDCA8, CDH6, CDKL1, CDKN2AIP, CDR2, CDV3, CENPE, CENPO, CENPP, CENPW, CEP19, CFL2, CHAC2, CHMP6, CHORDC1, CHPT1, CHRNA5, CHST13, CHST3, CHSY3, CIAO1, CIBAR1, CIP2A, CIZ1, CKAP2, CKAP2L, CKAP4, CKS2, CLCA2, CLDN12, CLIC6, CLIP1, CMBL, CMKLR2, CMPK1, CNDP2, CNEP1R1, CNTNAP3, CNTRL, COA7, COL3A1, COL4A1, COLGALT2, COMMD1, COPS4, COPS7A, COPZ2, CORO2A, COX6C, CPNE3, CPT1A, CPVL, CRB1, CREBL2, CRELD2, CRISPLD2, CROT, CRY1, CRYAB, CSF1, CTU2, CUX2, CWF19L2, CXXC4, CYBRD1, CYP24A1, CYP2U1, CYP4V2, CYSTM1, DAB2, DAGLA, DBF4B, DBT, DCAF4, DCAKD, DCLK2, DCUN1D1, DDAH1, DDX20, DDX60, DECR1, DENND2B, DEPDC1, DEPTOR, DGAT2, DGLUCY, DHRS4, DHRS4L2, DHX29, DHX35, DIAPH3, DIMT1, DIS3L, DISP1, DLAT, DLGAP5, DLX1, DLX2, DLX5, DLX6, DMAC1, DMAC2L, DNAJB6, DNAJC2, DNMT3B, DNPH1, DOK7, DOLK, DPF2, DPY19L3, DRAM1, DSC2, DTD2, DTX3L, DUSP2, E2F5, ECT2, EDEM3, EEF2KMT, EFR3A, EGF, EGFLAM, EHHADH, EIF1B, EIF2AK2, EIF2AK4, EIF2B3, EIF5, EIF5A2, ELAC2, ELN, ELOVL4, ELOVL5, ELOVL6, ELP4, EMC6, EME1, ENC1, ENG, ENGASE, ENTPD5, EOGT, EPHA5, EPHX1, ERMARD, ESCO2, ETFDH, ETFRF1, ETNPPL, EVI5, EXOC6B, EXOG, EXT2, FABP7, FAH, FAHD2A, FAM13B, FAM171A1, FAM171B, FANCM, FAP, FARSB, FAT4, FBF1, FBLN5, FBXO17, FBXO32, FBXO4, FBXW10, FBXW10B, FDXR, FERMT1, FH, FHIP2A, FKBP11, FKBP5, FKBP7, FKTN, FLVCR2, FNDC1, FNTB, FOXA1, FOXE1, FOXL2, FOXM1, FOXO4, FOXRED2, FSAF1, FSTL1, FTL, FYTTD1, G2E3, G3BP2, G6PD, GAL, GALM, GALNT1, GALNT10, GALNT7, GALT, GAR1, GAS2L3, GAS7, GATA2, GBP1, GCNT2, GEMIN5, GFUS, GLB1L, GLIPR2, GLMN, GLO1, GLP2R, GLRX2, GLUD1, GLUL, GLYR1, GMFB, GON7, GPATCH1, GPATCH4, GPD1L, GPD2, GPHRB, GPR135, GPX7, GPX8, GSDME, GSKIP, GSTCD, GYG1, GYG2, HABP4, HACD1, HADHA, HASPIN, HDDC2, HDHD2, HEATR5A, HECW1, HERC6, HEXB, HGH1, HHEX, HINT3, HLA-DMA, HLA-DPB1, HLA-DRA, HMBS, HMGCS1, HMGN5, HMMR, HMX3, HOXA11, HOXA7, HPDL, HPGD, HRCT1, HSDL2, HSPA1A, HSPA1B, HSPA8, HSPB8, HSPBAP1, HSPH1, HUNK, HYCC1, ID1, ID2, ID3, ID4, IDE, IDH3A, IFI35, IFI44, IFI44L, IFIT1, IFIT2, IFIT3, IFIT5, IFRD2, IFT38, IFT57, IGFBP7, IGSF10, IL13RA1, IL6R, ILRUN, INTS15, IQCK, IQGAP2, ISOC2, ITGA1, ITGA11, ITGAE, ITPA, ITPKB, ITSN1, IVD, JAK2, KALRN, KANK4, KANSL3, KAT14, KATNAL2, KAZALD1, KBTBD8, KCNG1, KCNIP3, KCTD20, KCTD21, KHSRP, KIAA0586, KIAA0930, KIF11, KIF18A, KIF23, KIF7, KLHL1, KLHL4, KLHL5, KNSTRN, KPNA2, L3HYPDH, LANCL1, LANCL2, LAP3, LARP4, LARS2, LBR, LEPROTL1, LGSN, LIG3, LIMK2, LIPA, LMAN1, LMNB1, LMO4, LNP1, LONRF2, LOXL4, LRP11, LRR1, LRRC15, LRRK1, LRRN2, LSMEM1, LTB4R, LTV1, LXN, LYAR, LYRM2, LYSMD2, LYST, MAGI3, MAK16, MAOA, MAPKAPK3, MAPKAPK5, MAPRE1, MATN2, MBNL3, MCAM, MCCC1, MCCC2, MCOLN2, ME2, MEDAG, METAP1D, METTL21A, METTL8, MFAP2, MFAP5, MFSD1, MGP, MIGA1, MIPOL1, MMGT1, MMP14, MOB4, MOK, MON2, MPDZ, MPV17L2, MRAS, MRC1, MRPL15, MRPL35, MRPL4, MSRA, MSTO1, MSX1, MSX2, MT-ATP6, MT-ATP8, MT-CO1, MT-CO2, MT-CO3, MT-ND1, MT-ND2, MT-ND3, MT-ND4, MT-ND4L, MTARC1, MTARC2, MTCL2, MTDH, MTERF2, MTERF3, MTFMT, MTFR1, MTMR10, MTMR6, MTMR9, MTRR, MTX3, MX1, MXRA8, MYLK, MYLK3, MYPN, NAA16, NAAA, NAALAD2, NADK2, NAGLU, NANOS1, NAPEPLD, NAPRT, NBN, NDC80, NDRG3, NDUFA8, NDUFAF1, NDUFAF2, NDUFAF4, NDUFB6, NEIL3, NEK10, NEK9, NEU3, NEXN, NFATC2, NFIB, NIPAL2, NME2, NNMT, NOC4L, NOL6, NPNT, NPTX1, NPTXR, NQO1, NQO2, NR2F2, NR4A3, NRAS, NRIP1, NRP2, NSMCE4A, NUCKS1, NUDCD2, NUDT16, NUDT5, NUP35, NUSAP1, NXT2, OAF, OASL, OAT, OGG1, OLFM1, ORC5, OSBPL5, OSGEPL1, OSTM1, OTUD6B, OXNAD1, P3H1, P4HA3, PABIR1, PACSIN2, PALMD, PALS1, PANX2, PAPLN, PARP14, PARPBP, PAX6, PBLD, PBX3, PCBD2, PCDHAC2, PCDHGC3, PDE3B, PDE8B, PDGFA, PDGFRB, PDK4, PDX1, PGM3, PHACTR2, PHB1, PHF20L1, PHLPP2, PHYH, PIF1, PIMREG, PINX1, PIP4K2A, PIR, PITHD1, PITX2, PIWIL4, PJA1, PKDCC, PKIG, PLBD1, PLCL1, PLEKHA6, PLEKHA7, PLK1, PLPP5, PLS3, PLSCR4, PLXNA4, PMP22, PNPO, POC1A, POC1B, PODNL1, POFUT3, POLQ, POLR1H, POLR2L, PON2, POU3F2, PPIB, PPIF, PPIL1, PPIP5K2, PPM1K, PPM1L, PPP1R3D, PPP3CA, PRDM5, PRKACB, PRMT3, PRMT7, PROCR, PRORP, PTAR1, PTCHD4, PTER, PTGFRN, PTP4A2, PTPMT1, PTPRJ, PTTG1, PUDP, PYCR3, PZP, QRICH2, QRSL1, QTRT2, R3HDM1, RAB11FIP2, RAB21, RAB22A, RAB3C, RAB3IL1, RABEPK, RABGAP1L, RACGAP1, RAD18, RAD52, RAET1G, RAI14, RAP1B, RAPGEF1, RARRES1, RBM45, RC3H2, RCN2, RDH10, RDX, REEP3, RELB, RER1, RFK, RGCC, RIDA, RIMS1, RINT1, RLIG1, RMDN2, RNF135, RNF141, RNF182, RNFT2, RO60, ROR1, RPL39L, RPP40, RPRD1A, RPS6KA5, RRP1B, RRP9, RRS1, RUMY2, RXYLT1, S1PR5, SACM1L, SAMD11, SAMD9L, SAR1B, SAXO6, SC5D, SCAMP3, SCCPDH, SCFD2, SCRN1, SDF2L1, SEC22C, SELENBP1, SERINC5, SERTM1, SESN3, SESTD1, SETD7, SETD9, SETDB2, SEZ6, SFXN2, SFXN5, SGK3, SGPP1, SGSH, SH3BGRL, SH3GLB1, SHISAL1, SHROOM1, SIL1, SKA1, SKA3, SLC10A7, SLC11A2, SLC12A3, SLC16A14, SLC18B1, SLC22A3, SLC22A5, SLC25A20, SLC25A35, SLC26A2, SLC29A3, SLC2A6, SLC30A1, SLC30A4, SLC30A5, SLC35A5, SLC35B3, SLC35D1, SLC36A1, SLC38A6, SLC40A1, SLC43A2, SLC48A1, SLC49A4, SLC5A7, SLC9B2, SLCO2A1, SMARCE1, SMPD1, SMPDL3A, SNTB2, SP110, SPA17, SPAG5, SPARCL1, SPATS2L, SPC25, SPHK1, SPR, SPRTN, SPTSSA, SQSTM1, SRM, SRPRB, SRRM4, STAG3, STARD3NL, STARD8, STEAP4, STIM1, STK26, STK33, STK38L, STOML1, STON1, STOX2, STRN, STXBP4, STXBP5L, STYX, SULF2, SUSD5, SUV39H2, SV2C, SYPL2, TAB3, TAF13, TAFA2, TAGLN, TANGO6, TAP2, TBC1D2, TBX1, TBX3, TBXA2R, TCAIM, TCEAL9, TCEANC2, TCTN1, TCTN3, TFDP2, TFPI2, TGFB1I1, THEM4, TIMCC, TIMM8A, TLCD5, TLR3, TM4SF1, TMC7, TMCC2, TMED3, TMED5, TMEM126A, TMEM131L, TMEM147, TMEM192, TMEM217, TMEM37, TMEM53, TMEM64, TMEM9B, TNFRSF19, TNRC6C, TOR3A, TP53INP1, TP53INP2, TPM1, TPX2, TRABD2A, TRAPPC6B, TRIM14, TRIM2, TRIM22, TRMT13, TROAP, TRPC4AP, TRPM6, TSEN2, TSLIG3A, TSN, TTC27, TTC39C, TTC8, TTK, TXNDC12, TYSND1, UACA, UBA7, UBE2W, UBIAD1, UBLCP1, UBXN2B, UBXN4, UFL1, ULK4, UROD, USP14, USP2, USP38, USP46, UTP15, VIT, VPS35L, VSIG10, VSIR, WDR4, WDR46, WDR5B, WDR62, WIPF1, WIPI1, WNT4, WNT5B, XPNPEP3, XPO4, YAE1, YES1, YWHAE, ZBED1, ZBED11, ZDHHC7, ZEB1, ZFAND4, ZFP1, ZHX1, ZMAT3, ZMYND11, ZNF28, ZNF30, ZNF319, ZNF354B, ZNF423, ZNF440, ZNF556, ZNF618, ZNF641, ZNF658, ZNF684, ZNF704, ZNF714, ZNF771, ZNF814, ZNF92, ZSCAN31, ZWINT
Column: 44319_2025_651_MOESM3_ESM.xlsx-Hpx_siRelB_Down-external_gene_name

Paper: PMC12852801 (part 5 of 11)
